Gene lists read by software from the paper's tables and supplementary files (Rummagene). Names were converted to human gene symbols, whatever the organism studied; row order is not kept.

Genes (32): CCL13, CCL14, CCL18, CCL19, CCL2, CCL20, CCL21, CCL22, CCL4, CCL5, CCR2, CCR4, CCR5, CSF3R, CX3CL1, CX3CR1, CXCL1, CXCL10, CXCL11, CXCL12, CXCL13, CXCL14, CXCL16, CXCL2, CXCL3, CXCL5, CXCL6, CXCL9, CXCR2, CXCR3, CXCR4, CXCR6
Column: 41467_2025_56784_MOESM1_ESM.pdf-10-immune_cells_recruitment

Genes (31): B2M, CD74, CTSS, HERC6, HLA-A, HLA-B, HLA-C, HLA-DMA, HLA-DMB, HLA-DOA, HLA-DOB, HLA-DPA1, HLA-DPB1, HLA-DRA, HLA-DRB1, HLA-DRB5, HLA-E, HLA-F, ICAM1, ICAM2, ICAM3, ICOSLG, LILRA1, MICA, PSMB10, PSMB5, PSMB8, PSMB9, TAP1, TAP2, TAPBP
Column: 41467_2025_56784_MOESM1_ESM.pdf-10-antigen_presentation_and_processing

Genes (28): GNLY, GZMA, GZMB, GZMH, GZMK, IFIT2, IFITM2, IL10, IL10RA, IL10RB, IL15RA, IL21R, IL2RA, IL2RB, IL2RG, KIR2DL1, KIR2DL3, KLRB1, KLRD1, KLRK1, NCAM1, NCR1, NKG7, PRF1, TGFA, TGFB2, TGFB3, TGFBR1
Column: 41467_2025_56784_MOESM1_ESM.pdf-10-Cytotoxicity_killing_of_cancer_cells

Genes (30): CD274, CTLA4, CTNNB1, EDN1, EGF, EGFR, ENG, ENPEP, ERBB2, EREG, FASLG, FOXO1, HAVCR2, IDO1, IGF1, IHH, LAG3, MAP2K1, MMP9, PDCD1, PDCD1LG2, PF4, PTGS2, RAF1, REN, TGFB1, TNF, TYMP, VCAM1, VEGFA
Column: 41467_2025_56784_MOESM1_ESM.pdf-10-Immune_suppression

Paper: PMC11802731
